Paper: PMC10996236
Source: Rummagene, which extracts columns of genes from supplementary tables. Genes are given as human symbols even where the study used another organism, and not in the table's order.

Column: 12872_2024_3861_MOESM4_ESM.docx-2-Name
Genes (26): AQP10 AQP4 CFTR COL22A1 FER1L6 FGF10 GNMT GSG1L HBD IL31RA KCNA7 NPPA NPPB RGR RNASE2 SAA1 SACK1B SERPINA3 SEZ6L SFRP4 SHISA2 STAC2 THRSP TNMD TNNI1 UNC80

Column: 12872_2024_3861_MOESM4_ESM.docx-3-Name
Genes (28): ADAM11 AQP4 ATP1B4 BMP7 CA3 CHST9 COL22A1 COMP CST2 CYP1A1 DHRS7C ETNPPL FER1L6 GSG1L HBD LSAMP NPPA NPPB NR4A2 RET SACK1B SCG2 SERTM1 SEZ6L SLC36A2 SYTL5 TCF24 TNMD

Column: 12872_2024_3861_MOESM4_ESM.docx-4-Gene
Genes (16): AQP10 AQP4 CCN2 COL22A1 COMP FMOD GPR39 HAPLN1 HYAL4 IL31RA LYPD1 NPPA NPPB NPPC RHCG TNMD
